Source: Rummagene, which extracts columns of genes from supplementary tables. Genes are given as human symbols even where the study used another organism, and not in the table's order.

Genes (10): ITGAM, C5AR1, CD59, CFH, C8A, C9, ITGAX, MASP1, C3, CR2
Column: fimmu-09-00695.nxml--Gene
Caption: previously detected in the epidermis or with altered serum levels in PF patients (Table **1**)  Complement gene variants associated with PFC319p13.3C5AR119q13.32C8A1p32.2C95p13.1CD5911p13CFH1q31.3CR21q32.2ITGAM16p11.2ITGAXMASP13q27.3

Paper: PMC5900433
